Gene lists read by software from the paper's tables and supplementary files (Rummagene). Names were converted to human gene symbols, whatever the organism studied; row order is not kept.

Genes (18): MMP24, MMP20, MMP7, MMP23B, MMP3, MMP14, MMP2, MMP12, MMP9, MMP17, MMP28, MMP8, MMP16, MMP13, MMP27, MMP10, MMP26, MMP15
Column: ijerph-17-04923.nxml--MMP
Caption: substrate specificity and homology: collagenases, gelatinases, stromelysins, matrilysins, membrane-type MMPs (MT-MMPs), and other MMPs (**Table 1**)  Human matrix metalloproteinases (MMPs) [12]MMP-1MMP-2MMP-3MMP-7MMP-8MMP-9MMP-10MMP-11MMP-12MMP-13MMP-14MMP-15MMP-16MMP-17MMP-19MMP-20MMP-21MMP-23MMP-24MMP-25MMP-26MMP-27MMP-28

Paper: PMC7399864
